Paper: PMC6736932
Source: Rummagene, which extracts columns of genes from supplementary tables. Genes are given as human symbols even where the study used another organism, and not in the table's order.

Column: 41598_2019_49477_MOESM2_ESM.xlsx-Supp_Table_6-Unnamed_1
Caption: 4a. This observation was validated in mCRC cases from the dataset GSE17538 (n = 5**6**)  Additional_File_2
Genes (408): A2ML1 AADAC ABCA9 ACKR4 ACSS3 ADAM12 ADAMTS16 ADAMTS19 ADAT3 AFF2 AFP AHSG AKAP4 ANAPC11 ANKRD18B ANKRD45 ANXA10 ANXA8 ANXA8L1 APOA2 APOB ARHGAP36 ASB12 ASPN ATCAY ATP12A ATP2B3 ATP6V0A4 B4GALNT4 BAAT BEST3 BMPR1B BTN1A1 C1QL1 C1QTNF3 C1QTNF4 C7 C8G CA9 CABP7 CACNA1E CACNG7 CALML3 CALML5 CBLN4 CCDC169 CCDC196 CCDC80 CCDC85B CCL25 CD109 CD7 CDH16 CDH19 CDH2 CDK14 CER1 CFAP61 CHGA CHGB CHRNA4 CHRNA6 CHST13 CHST8 CILP CKM CLCA2 CLDN10 CLDN18 CLDN3 CNGA3 CNTFR CNTN1 COL10A1 COL11A1 COL12A1 COL24A1 COL5A1 COL5A2 COL6A3 COL6A6 COL8A1 COLEC12 CPA2 CPA4 CPN1 CRP CRYBA2 CST1 CST6 CTU1 CTXND1 CUX2 CWH43 CXCL17 CXCL5 CYP1B1 CYP24A1 DCT DDX53 DGKI DIPK1C DIRAS2 DISP3 DLL3 DLX1 DLX2 DLX5 DPYSL5 DSC3 DSG1 DSG3 DUOXA2 DUSP9 ECM2 EEF1A2 EML5 ENDOG EPYC ERFE ERICH3 ERVW-1 F2 FABP4 FAM177B FAP FAT3 FCER2 FEV FGF1 FMO1 FMO2 FN1 FNDC1 FOSB FOXN1 FRMD6 FXYD4 GABRA4 GABRQ GALNT15 GAS1 GATA5 GCG GDAP1L1 GDF10 GP2 GPAT2 GPC5 GPR83 GPR87 GRIA3 GRIP2 H3-5 HAND2 HBA1 HBE1 HCN4 HES4 HOXB13 HOXC10 HP HPCA HRH3 HTR2B IBSP IFI44L IFITM2 IGFBPL1 IGSF1 IKZF2 IL1R2 IL20RB IL36RN IL37 INHBA INSM1 ISM1 ISM2 ITGA2B ITLN2 KANK4 KCNC2 KCND2 KCNF1 KCNH3 KCNN1 KCNQ2 KIF1A KIRREL2 KLHL35 KLHL4 KRT14 KRT16 KRT31 KRT4 KRT5 KRT6A KRT6B KRT7 KRT81 KRT84 LEFTY2 LEP LGALS2 LHX2 LHX3 LINGO3 LIPC LRAT LRP3 LRRC15 LRRC4B LRRTM1 LSM7 LY6D MAP9 MATN3 MEGF10 MESP1 MFAP5 MMP13 MUC16 MUC6 MUCL3 MXRA5 NACA2 NALCN NAV3 NCAN NCCRP1 NDP NECAB2 NEFL NEUROD1 NEUROD2 NEXN NKX2-2 NLGN4X NLRP11 NLRP6 NMUR2 NOX4 NPIPB13 NPR3 NPTX2 NRK NTNG1 NTRK2 NXF3 NXPE2 OGN OLR1 OMD OR7D2 PABPC3 PAX4 PAX7 PCDH9 PCDHGB7 PCSK1N PCSK2 PDGFRL PDXP PLA2G2A PLAAT5 PLCXD3 PLIN1 PLIN4 PLXDC2 PMEL PNMA5 POSTN POU3F1 POU3F3 PPBP PPP1R17 PRR7 PRRX1 PRSS1 PRSS56 PSORS1C2 PTF1A PTGDR PTGER1 PTGS2 PTH2R PTHLH PTPN13 QRFPR RBM8A REG1A REG1B REG3A REG3G REP15 RETNLB RFX6 RGR RGS4 RIMS4 RNF182 RPL18A RPL28 RPRM RPS15 RPS16 RPS5 RYR2 S100A12 S100A7 SCEL SCN7A SCRG1 SCT SEMA3E SEMG1 SERPINA6 SERPINA7 SERPINB7 SEZ6 SFRP1 SFRP2 SFRP4 SHISA7 SLC10A4 SLC13A5 SLC16A7 SLC24A2 SLC26A9 SLC27A5 SLC30A3 SLC38A4 SLC4A10 SLC5A8 SLC6A19 SLC7A9 SLC9C1 SLIT1 SLIT2 SLITRK4 SOCS1 SOD3 SOHLH2 SPAG17 SPESP1 SPOCK1 SPRR1A SPRR2A SPRR2D SPRR3 SPTSSB SRRM4 STMN2 STXBP5L SULT1C4 SVOPL SYT5 TBX4 TCN1 TDO2 TDRD12 TDRD9 TENM1 TF TFAP2B TGFB3 THBS2 THSD7B TKTL1 TLCD3B TM4SF4 TMEM132C TMEM145 TMEM160 TMEM213 TMEM238 TMEM40 TMPRSS11E TNN TP63 TPGS1 TPSD1 TRAPPC5 TRARG1 TRPM3 TTC29 TUBA3E UGT2B7 UNCX UPB1 UPK2 UTS2B VCAN VEGFD VGLL3 VWA5B2 WNT7A XAGE2 XCL1 XG XIRP1 ZBED2 ZFHX4 ZNF365 ZNF568 ZNF683 ZNF793

Column: 41598_2019_49477_MOESM1_ESM.docx-0-Gene; 41598_2019_49477_MOESM1_ESM.docx-1-Genes
Caption: A screening of a total of **1**  Additional_File_1
Genes (15): ACTL6A CBX3 CDC45 CFL1 CRYAB GSTP1 MAPK9 PARP1 PRDX2 PRDX3 PRDX4 RPL28 SART1 TDP1 TIMP1

Column: 41598_2019_49477_MOESM1_ESM.docx-2-Genes
Caption: A screening of a total of **1**  Additional_File_1
Genes (8): ACTL6A CBX3 CFL1 GSTP1 MAPK9 PARP1 PRDX4 RPL28

Column: 41598_2019_49477_MOESM1_ESM.docx-3-Genes
Caption: A screening of a total of **1**  Additional_File_1
Genes (7): ACTL6A CBX3 MAPK9 PARP1 PRDX3 PRDX4 RPL28
